Paper: PMC11091213
Source: Rummagene, which extracts columns of genes from supplementary tables. Genes are given as human symbols even where the study used another organism, and not in the table's order.

Column: 41598_2024_Article_61412.nxml-Table_1-GEN; 41598_2024_Article_61412.nxml-Table_6-GEN
Genes (6): C6orf47 GPANK1 MSH5 PRB3 CLIC1 BAG6
